Paper: PMC10527228
Gene lists read by software from the paper's tables and supplementary files (Rummagene). Names were converted to human gene symbols, whatever the organism studied; row order is not kept.

Column: v319.xml-Table_2-Unnamed_2
Genes (70): ACADVL, ACSL1, ADAM15, ADPRS, AHCTF1, AHSA1, ANGPTL1, ARHGAP45, ARPC1A, ASAH1, ATP6V1E1, ATP6V1F, BDH2, C19orf33, C8A, CFHR1, CHST10, DCHS2, DDRGK1, DPP9, EIF1AX, EML4, ERBB4, ETFB, FERMT2, GMPS, HAL, HLA-A, HNRNPA1, HNRNPL, INPP1, KARS1, KIAA0513, LAIR2, LGALS4, LRR1, LRRFIP1, MAN2C1, MCTS1, MGAT2, MYRF, OSBP, OTULIN, PAFAH1B2, PCK1, PIR, PITPNA, PLAA, PLBD2, POSTN, PPID, PSMC4, PTGR2, RO60, RPL12, RPL4, RPS21, RPS3, SHFL, SHTN1, SSB, STARD10, SYK, TGFBR2, THYN1, TNFSF8, TNNT2, XRCC6, XYLB, ZNF534
